Source: Rummagene, which extracts columns of genes from supplementary tables. Genes are given as human symbols even where the study used another organism, and not in the table's order.

Genes (24): SLC19A1, SLC47A1, SLC4A1, SLC38A5, SLC38A1, SLC22A15, SLC23A1, SLC26A2, SLC7A6, SLC5A5, SLC7A1, SLC7A5, SLC7A11, SLC27A2, SLC38A2, ABCG2, SLC11A2, SLC5A6, SLC9A1, SLC7A8, SLC12A8, TRPV6, SLC16A1, LMBRD1
Column: 12864_2018_Article_4518.nxml--Predominant_predicted_substrate
Caption: encode amino acids, carbohydrates and derivatives, lipids, vitamins, microelements, and other transport channels (Table **2**)  Selected nutrient transporters according to their regulational signature and physiological significanceSystem L, y+L, xc-and asc [58, 59]SLC7A1SLC7A5SLC7A6NM001126105SLC7A8SLC7A11SLC38A1SLC38A2SLC38A5SLC12A8Thiamine [27]NM025243SLC19A1NM080669SLC5A6LMBRD1SLC22A15SLC23A1NM005116NM144712Zn2+ [98, 99]NM032513NM013309NM014437NM022154TRPV6SLC4A1SLC26A2NM134426SLC9A1NM178833SLC5A5NM000441SLC11A2Cholesterol, phospholipids [129]NM207629ABCG2SLC47A1SLC27A2NM005094Glucose [145]SLC16A1NM004207NM004696Norepinephrine [152]

Genes (31): SLC7A6, SLC9B2, SLC47A1, SLC38A5, SLC12A8, SLC16A4, SLC7A11, SLC11A2, SLC7A8, ABCG2, SLC39A8, SLC6A2, SLC19A3, SLC7A1, SLC27A4, SLC22A15, SLC7A5, SLC26A4, SLC7A7, SLC38A2, SLC5A6, SLC23A3, ABCG1, SLC46A1, SLC4A1, SLC3A2, TRPV6, SLC19A1, SLC23A2, YWHAZ, SLC2A1
Column: 12864_2018_4518_MOESM1_ESM.docx-0-Gene_name
Caption: cDNA using GoScript™ Reverse Transcriptase System (Promega). Quantitative RT-PCR reactions were then performed in **1**  Gene specific primer sequences used for quantitative RT- PCR. It presents a complete list of the primers designed for the selected candidate and control genes in this study. (DOCX 21 kb)

Paper: PMC5833046
